Gene lists read by software from the paper's tables and supplementary files (Rummagene). Names were converted to human gene symbols, whatever the organism studied; row order is not kept.

Genes (7): SIRT1, SIRT2, SIRT3, SIRT4, SIRT5, SIRT6, SIRT7
Column: cdr-8-6.nxml-Table_4-Sirtuin

Paper: PMC11810460
